Paper: PMC8624402
Source: Rummagene, which extracts columns of genes from supplementary tables. Genes are given as human symbols even where the study used another organism, and not in the table's order.

Column: jpm-11-01102.nxml--Prognostic
Caption: In this Section, we summarize the available literature for reported novel prognostic biomarkers (**Table 5**)  Summary of novel prognostic biomarkersTP53VEGFTUBB3Ki-67ERCC1TGF-βLAG-3KIAA1522NLR & PLR
Genes (5): ERCC1, NHSL3, TP53, TUBB3, VEGFA
